Source: Rummagene, which extracts columns of genes from supplementary tables. Genes are given as human symbols even where the study used another organism, and not in the table's order.

Genes (33): ABCC1, ACLY, ACTG1, C4BPA, CFHR1, CILP, CIRBP, CORO1A, CYB5R3, EZR, FERMT3, GADD45GIP1, GIMAP4, GSN, HPRT1, HSPA12B, IGFN1, KYAT3, NIBAN2, OSTC, PDGFRB, PECAM1, PLEK, PON1, PPBP, RAB8A, RBM3, S100A16, SCAMP3, SEPTIN8, SLC44A1, TMEM258, TMEM43
Column: v1.xml-Table_1-Gene_name

Genes (13): ATP2A1, CACNA1S, CAPN1, CAPN3, CASQ1, CASQ2, DES, GAPDH, MEF2C, MYOG, RYR1, STAC3, TNNT3
Column: HUMU-2026-8852225-s001.docx-0-Gene

Paper: PMC13711367
